Paper: PMC10719383
Source: Rummagene, which extracts columns of genes from supplementary tables. Genes are given as human symbols even where the study used another organism, and not in the table's order.

Column: 41598_2023_49643_MOESM8_ESM.xlsx-dgidb_export_2023-02-07-search_term; 41598_2023_49643_MOESM8_ESM.xlsx-dgidb_export_2023-02-07-match_term; 41598_2023_49643_MOESM8_ESM.xlsx-dgidb_export_2023-02-07-gene
Caption: using the Drug-Gene Interaction database (DGIdb). We identified 85 drugs that selectively target only 1**2**  Supplementary Information
Genes (12): FGF21 CCL3 IL17C HGF VEGFA CCL11 REG1A PRSS2 FCGR2A CCL2 CST3 ADA

Column: 41598_2023_49643_MOESM7_ESM.xlsx-OBM_vs_OBO-Symbol
Caption: 23 significantly upregulated proteins in OBM compared to OBO subjects were Fibroblast Growth Factor 2**1**  Supplementary Information
Genes (24): CDCP1 FGF21 IL24 CST3 CCL3 CDH1 CCL25 COMP CCL28 REG1A VEGFA IGFBP6 CCL2 FCGR2A FLT3LG IL17C C1QTNF1 PCOLCE ADA PRSS2 F7 CCL11 MMP10 HGF

Column: 41598_2023_49643_MOESM9_ESM.xlsx-HuRI_Interactors-Gene_Name; 41598_2023_49643_MOESM9_ESM.xlsx-HuRI_Interactors-Ensembl_ID
Caption: Supplementary Information
Genes (126): KRT9 UBL5 HDAC2 B2M PLEKHA7 CCL3 CCDC28A STUB1 CTNNA1 C1QTNF1 CCL11 FLT1 MEIS2 IGFBP6 FXYD3 IDE FN1 LNX1 CCR3 RANBP10 UBAC1 C14orf119 CCDC116 DDI1 KRT1 CREB5 ZNF417 PGF F7 NCALD KDR ATOX1 XRCC5 YPEL3 FLT3LG COMP MET EGFR OTX1 AGPAT4 FCGR2A C1QTNF6 FGF21 EFEMP1 C1orf74 SLC35H1 CDCP1 PARP1 CTNNB1 GIMAP1 PIP5K1C ALPP KRTAP10-8 HSPD1 EFEMP2 ADAM33 PRPF31 PCOLCE F3 KRTAP5-7 MBD3 CBLL1 LCN2 MEOX2 CDIPT FGFR1 IL24 PPP1CA TNFAIP6 ACTN4 MSGN1 CTNND1 SERP2 UBQLN1 HSP90AA1 RNF4 PKP4 TGM2 SGTA SDCBP TGM1 NRP1 CST3 DRC4 RABGGTB CMTM5 CDH1 HGF CCL2 ACADVL AVPR2 CYSRT1 TSC1 AQP1 VEGFB DYNLT3 EPDR1 GJB1 CXCL9 ADAMTSL4 GET3 SMCP UBQLN2 TMX2 POU4F2 CHEK2 VEGFA UPK2 ATM SGTB SLC16A2 CCL28 COL18A1 KRTAP5-9 RAD51 LMNA ENKD1 ANKRD11 TMEM237 MIP ZNF587 NSG1 POLR2E CSGALNACT2 NUFIP2 PSMA3

Column: 41598_2023_49643_MOESM9_ESM.xlsx-HuRI_Interactions-Interactor_A_Gene_Name; 41598_2023_49643_MOESM9_ESM.xlsx-HuRI_Interactions-Interactor_A_Ensembl_ID
Caption: Supplementary Information
Genes (88): EPDR1 LNX1 ZNF417 FGFR1 PARP1 TMX2 DYNLT3 ADAMTSL4 CDH1 LCN2 C1QTNF6 ENKD1 PRPF31 SERP2 UBQLN2 EFEMP1 EGFR CCL3 FLT3LG SLC35H1 CCL11 SDCBP AQP1 MEOX2 ADAM33 CMTM5 MEIS2 NCALD NSG1 CREB5 CTNNA1 CST3 CDIPT YPEL3 IL24 POU4F2 TMEM237 CCL28 KRT1 ACTN4 VEGFA TGM2 KRTAP10-8 ATM B2M CYSRT1 STUB1 XRCC5 ALPP COMP OTX1 KRTAP5-9 MIP TGM1 FN1 ZNF587 HSPD1 FLT1 RAD51 RNF4 CCL2 F7 MBD3 NUFIP2 GIMAP1 UBAC1 CHEK2 EFEMP2 CDCP1 C1QTNF1 IGFBP6 AGPAT4 SMCP TSC1 LMNA PCOLCE ANKRD11 FCGR2A KDR DRC4 PSMA3 HGF FGF21 HSP90AA1 COL18A1 SGTA CXCL9 UBQLN1

Column: 41598_2023_49643_MOESM9_ESM.xlsx-HuRI_Interactions-Interactor_B_Gene_Name; 41598_2023_49643_MOESM9_ESM.xlsx-HuRI_Interactions-Interactor_B_Ensembl_ID
Caption: Supplementary Information
Genes (116): DRC4 PRPF31 POLR2E IDE NRP1 CST3 F7 ADAMTSL4 ALPP SLC16A2 TMX2 CSGALNACT2 MBD3 CDIPT KRTAP10-8 RANBP10 DYNLT3 CREB5 CYSRT1 FN1 MEIS2 PLEKHA7 TMEM237 HDAC2 HSP90AA1 KRT9 GJB1 SDCBP NSG1 HSPD1 FLT1 CTNNA1 ADAM33 SLC35H1 KRT1 EFEMP2 B2M LNX1 NUFIP2 KRTAP5-7 ATM RNF4 C14orf119 EGFR UPK2 TGM2 XRCC5 MSGN1 FXYD3 SGTA TSC1 PARP1 C1QTNF6 SGTB MET DDI1 UBQLN1 KDR MIP IGFBP6 ANKRD11 ENKD1 CTNNB1 SMCP SERP2 CBLL1 CXCL9 CHEK2 AVPR2 CMTM5 UBAC1 RAD51 CCR3 ZNF417 CTNND1 ZNF587 LCN2 TNFAIP6 PIP5K1C AQP1 ACTN4 C1orf74 LMNA ATOX1 UBL5 PGF VEGFA F3 CDH1 VEGFB RABGGTB HGF AGPAT4 PKP4 GIMAP1 CCL3 PPP1CA TGM1 NCALD CCDC116 YPEL3 KRTAP5-9 STUB1 CCL11 EPDR1 POU4F2 CCDC28A UBQLN2 ACADVL OTX1 EFEMP1 GET3 MEOX2 PSMA3 COL18A1 FGFR1
